Paper: PMC3857525
Gene lists read by software from the paper's tables and supplementary files (Rummagene). Names were converted to human gene symbols, whatever the organism studied; row order is not kept.

Column: fnagi-05-00076.nxml--Patient
Caption: Table **2**  Relationship between semi-automated and manual segmentation of white matter hyperintensitiesS1S2S3S4S5S6S7S8S9S10S11S12S13S14S15S16S17S18S19S20S21S22S23S24S25S26S27S28S30MeanSD
Genes (17): RPS24 RPS13 RPS15 RPS23 RPS21 RPS19 PSMD1 RPS25 RPS17 RPS27 RPS16 RPS28 FAU RPS26 RPS5 RPS20 RPS18
